Gene lists read by software from the paper's tables and supplementary files (Rummagene). Names were converted to human gene symbols, whatever the organism studied; row order is not kept.

Genes (184): RUNX1 DDOST OSTC CLIC1 NFE2L3 PLOD2 SDF4 CDCA2 HSPG2 EVC2 NGFR HOXC9 CDC6 SERPINA3 CENPA STK40 MCUB TMT1B CD151 HOXD11 COL5A2 ANGPT2 TNFRSF12A ITGB3BP VIM CEP55 DCTD IQGAP1 HOXA10 RGS16 SPOCD1 TUBB6 HSPA5 KTI12 ARPC5 MSN CTHRC1 SKA1 SPRY1 RAB42 LOXL2 P4HB KIF23 GNG12 RRM2 KPNA2 CD276 PLOD3 ABCC3 IGFBP5 GLMP SERPINH1 MYBL2 ANXA2 TRIP13 IGFBP2 MRC2 IGFBP3 FN1 KIF2C LAMC1 IGF2BP2 IFNGR2 H2AC11 PPIC MND1 HOXA3 CENPN TGIF1 IGF2BP3 ARAP3 PSRC1 CDC20 TEAD3 CCNB2 PLP2 SPATS2L HSPA6 CHRNA9 EFNB1 HOXA4 TAF12 ECE1 MCAM ACTN1 GPX7 FKBP9 IKBIP CDKN3 ANXA1 BCAT1 CDCA8 MELK GJC1 PLAT GNG5 WDR1 CEP112 H1-2 AK2 EMP3 KIF4A CNIH4 TMSB4X HOXA5 RGS3 ZYX RHOC PYGL SHCBP1 BACE2 PDPN MED8 ITGB1 REXO2 TK1 TPM4 CISH PDIA5 DEPDC1 TXLNA CDC42 LOXL1 KDELR1 ABRACL TACC3 PDIA4 SMC4 H2BC12 H4C8 CAVIN1 COL4A1 CHPF2 CHI3L2 COL5A1 CD248 PLOD1 P3H1 KIF20A COL4A2 LDAF1 DLGAP5 CEMIP2 PFN1 SPON2 NEK6 SACK1D CD58 PMEPA1 PTTG1 TMEM50A CHEK2 AURKA SLC39A1 TUBA1C STEAP3 SMS MMP14 FBLIM1 CCNB1 VMP1 CHI3L1 SLC25A24 PDCL3 GAS2L3 ITGA5 WEE1 H2BC11 EN1 CDKN2C VEGFA FAM114A1 TAGLN2 COL6A2 VASP HOXA2 S100A11 CHAF1B RPN1 WDR77 MAGOH CFI ARID5A H2AC19
Column: Table1.xlsx-Sheet3-Supplementary_Table_S3_ROC_Analysis_Result

Genes (112): MCAM CD276 MCUB SLC39A1 TGIF1 CENPA COL6A2 COL4A1 SMS HOXC9 HSPA6 REXO2 CHEK2 P4HB MMP14 CHI3L2 H1-2 HOXD11 WEE1 CLIC1 CDKN2C GAS2L3 RGS16 HSPA5 DLGAP5 IQGAP1 NEK6 PLOD3 SPON2 ITGB1 HSPG2 COL5A2 HOXA5 LAMC1 IGF2BP2 ARID5A HOXA10 FN1 PLOD1 CEP55 ANXA2 COL4A2 NGFR CD58 ANGPT2 KPNA2 TRIP13 CCNB2 IGFBP3 CENPN ITGA5 H4C8 PTTG1 VEGFA TNFRSF12A CTHRC1 CDC20 ITGB3BP TMSB4X ABCC3 AURKA TK1 CHAF1B SKA1 VIM PLOD2 RHOC SERPINA3 KIF2C HOXA4 RRM2 RUNX1 CDCA8 CHRNA9 HOXA2 COL5A1 SMC4 MELK CHI3L1 TACC3 PLAT CD248 KIF4A CDKN3 LOXL1 KIF20A H2AC19 HOXA3 IGFBP5 PMEPA1 IFNGR2 GNG5 PLP2 ZYX PDIA5 S100A11 MED8 LOXL2 SERPINH1 TXLNA H2BC11 PFN1 ANXA1 IGFBP2 MND1 CD151 VASP H2BC12 PDIA4 MYBL2 SHCBP1 ACTN1
Column: Table1.xlsx-Sheet4-Supplementary_Table_S4_Clinical_correlation_analysis_result

Genes (24): LAMC1 SMS HOXD11 PLP2 MCUB CENPN ANGPT2 RUNX1 S100A11 HOXA4 H2BC11 TACC3 KIF2C IGF2BP2 SPON2 CENPA KPNA2 GAS2L3 KIF20A DLGAP5 MCAM LOXL1 TGIF1 COL4A1
Column: Table1.xlsx-Sheet5-Supplementary_Table_S5_Summary_of_genes_selected_by_Gradient_Boosting_Machine_LASSO_RF_and_XGBoost

Genes (29): KIF2C LAMC1 WEE1 CCNB2 VEGFA PLOD2 CD248 RRM2 MELK SPON2 RUNX1 AURKA TGIF1 ANXA1 MMP14 PMEPA1 H4C8 CDKN2C CDCA8 H2BC11 COL4A2 HOXD11 MND1 MCUB HOXA10 GNG5 HSPA5 FN1 RHOC
Column: Table1.xlsx-Sheet5-Unnamed_2

Genes (18): TXLNA KIF2C DLGAP5 PLP2 WEE1 CDC20 H2BC11 GAS2L3 SMC4 PMEPA1 MND1 LOXL1 VEGFA PLOD1 PLOD3 TK1 COL4A1 CENPN
Column: Table1.xlsx-Sheet5-Unnamed_4

Genes (21): H2AC19 H2BC12 H4C8 SMS SMC4 CHI3L1 COL4A2 LAMC1 MCAM PLP2 CHEK2 RGS16 RRM2 ZYX DLGAP5 AURKA RHOC H2BC11 PTTG1 LOXL1 LOXL2
Column: Table1.xlsx-Sheet5-Unnamed_6

Paper: PMC13624164
